Paper: PMC5896242
Source: Rummagene, which extracts columns of genes from supplementary tables. Genes are given as human symbols even where the study used another organism, and not in the table's order.

Column: mmc8.xls-Cell_cycle_genes-Unnamed_1
Caption: formation of the mitotic spindle, condensation, and segregation of chromosomes (Figures S3A and S3B; **Table S7**)  Table S7. Cell-Cycle Genes, Related to Figure 6
Genes (58): CDC20, CENPT, SPC24, CDC25C, KIF20A, TPX2, NEK2, ORC1, CENPU, GMNC, MAD2L1, NCAPG, CDCA8, OIP5, UBE2C, NEIL3, EGFL6, SPAG5, CEP72, KIF22, KIFC1, CEP55, ESCO2, MND1, KNTC1, GINS4, CHEK1, MCM2, CENPL, CDK1, BUB1, E2F8, KIF18B, CCNB2, DTL, RCC1, FOXM1, HJURP, E2F1, FANCM, KIF11, FANCI, CENPF, CENPA, TTK, MCM10, KIF23, KIF14, SPC25, DEPDC1, NCAPH, CCNA2, CDC45, DLGAP5, STIL, CLSPN, CCNA1, CDC6

Column: mmc7.xlsx-Sheet1-Unnamed_1
Caption: See also Tables S4, S5, and **S6**  Table S6. SNP Analysis, Related to Figure 5aBased on detection of >2 SNPs that match either the host (Canis familiaris) or CTVT for the indicated upregulated genes (FC > 10 adj-p < 0.01)
Genes (48): RDH12, SERPINB10, KRT13, EXPH5, SFN, ESR1, TNN, BARX2, MPZL2, KRT5, GGT6, RRAD, SERPINB2, TACSTD2, CLIP4, TRIM29, CRTAM, SYT8, ANKK1, CLDN7, ITGB4, CELSR2, KRT4, CLDN4, IRF6, PLCH2, RXFP1, CHL1, TOGARAM2, ELF5, KRT15, SH2D2A, PERP, MUC4, ST14, TSPAN1, PADI1, MEGF6, TNNI2, FAM3D, PIGR, SPTBN2, GPR15LG, PKP1, PROM2, MSLN, TNS4, CALML3

Column: mmc4.xlsx-766_upreg-Unnamed_1
Caption: See also **Table S3**  Table S3. IPA Results, Related to Figure 3aThe 1,016 genes that passed the cutoff (FC > 10 adj-p < 0.01) constitute the input for the analysis of CTVT-5.bThe 1,350 genes that passed the cutoff (FC > 10 adj-p < 0.01) constitute the input for the analysis of 7xx CTVTs.cComparative analyses were based on statistical significance ranking (–log10 p value, Fisher's exact test) and similarity (IPA algorithm)
Genes (654): TMPRSS11A, FABP3, DDX60, RNF183, ABCA13, CD2, ISG20, VEGFD, IL36R, PRR15L, WNT3A, TOGARAM2, LIPN, PTPRZ1, WWC1, ATP6V1B1, TMEM45B, OGN, PRRG2, IGSF5, CLDN4, SERPINB8, PLAC8, OVOL1, NCCRP1, CTH, TMPRSS11F, ACP5, NQO1, SLC1A7, SYTL1, DMKN, EPHA4, IL20RB, ILDR1, PDZK1IP1, EPCAM, CLEC18B, BNIPL, PRSS27, THEM5, OSCAR, PPL, P2RY10, TTC22, TAFA5, AP1M2, SLC1A1, HAL, PIGN, PPFIBP2, CTLA4, ARHGAP32, NMNAT3, TENT5B, ADRB2, CRNN, POU2AF3, CD79A, PCSK6, EPS8L1, VWA2, SERPINB5, DUOX1, MISP, SLC9A4, PITX1, RHBDL2, DUOXA2, PADI1, IFITM10, CYP2W1, NDRG2, CYP2S1, HLA-DOB, FRRS1, RGS1, WNT16, EHF, CHRM3, EPSTI1, SLC44A4, CD83, SERPINB7, CLDN23, MECOM, TNFRSF17, TSTD1, F11R, CEACAM1, FGD3, ELF5, CLDND2, SLC44A3, IDO1, IRGM, RASL10A, DSP, CERS3, CD55, WNT7B, SELPLG, PLXNB1, CDKN2A, PLA2G3, UPK3BL1, SLC27A6, RBBP8NL, BBOX1, TNFSF8, HSD17B11, URAD, CDC50B, SLC6A14, SPTBN2, RASAL1, HEATR9, SGPP2, BEX3, CBLN2, AIF1L, FAT2, PDIA2, PCNX2, DNASE1L3, GDF10, ZMYND15, CLIC3, LAMP3, ZNF185, RASSF10, KRT17, ATP13A5, SOX15, SHC3, S100A9, TNS4, BAIAP2L1, ATP6V0D2, ATP12A, CCL17, DMBT1, C1orf210, PPP1R1B, CRB3, TMEM79, TCHHL1, RNF43, DLG3, CCL5, RNF225, S100A8, ASTN2, FCMR, GDPD3, GSDMC, LYPD1, LRATD1, UBASH3A, RAB7B, MUC13, MAB21L3, CD3G, CCL4, TMPRSS11D, SLITRK6, MRPL1, SYTL3, S100A2, SLC13A2, C6orf15, ACSF2, CELA1, ASCL2, C1orf116, B3GNT8, LYPD3, GPRC5A, ANKRD6, XCR1, GGT6, PDLIM4, RASEF, GJB3, IL2RB, IL1R1, MAB21L4, SPP1, MSLN, PIR, EPHA1, CD28, SH3YL1, DSG1, F3, SACK1B, DHRS3, IL38, TENM2, NLRC3, CDH26, CD3E, FCGBP, PI3, TOP6BL, POU2AF1, CD160, GABRP, IRF6, WFDC5, HS3ST1, B4GALT6, C5orf46, AGPAT3, RUFY4, IL36B, MAEL, ARHGEF37, MSX2, RAB25, CLEC4G, NCR3, CLCF1, GRHL3, ANGPTL7, S1PR4, VTCN1, ARHGEF5, PRRG4, MUC20, DEGS2, VMO1, SCEL, GREB1, ARHGEF16, ESR1, LRRN2, MUC21, SLAMF6, SERPINB13, COXFA4L3, ASGR1, H2AJ, CRYBB1, VPREB3, DSG3, EXPH5, SLC16A12, KRT15, TXK, NOX1, TSPAN1, ID1, FA2H, AGR2, NIPAL4, LYPD6B, GZMB, SYCN, CSTA, SLC5A8, B3GNT3, SDC1, ZDHHC21, FABP5, GJB2, CRABP2, LAT, NECTIN4, TPGS2, CD52, ID4, MFAP4, CNDP1, SIGLEC15, HSH2D, MAP3K9, ATP10B, KRT78, PITPNM3, IGFL3, SLC28A3, LY6D, F2RL1, BLNK, SFTPD, BST1, TREM2, AK1, PIGA, PLEKHG6, BCAS1, SLC9B1, PVRIG, DERL3, BIK, SULT2B1, TMPRSS4, PLA2G4E, CST6, TIGIT, LARGE2, CLDN7, GRTP1, SLC34A3, ITGB4, ACP3, SLC35F2, ACP7, SDCBP2, SLC6A8, RAB19, PROM2, CHMP4C, UNC93A, CDCP1, ALS2CL, ZNF750, POF1B, IGSF9, MUC15, STAP2, CTSW, TP63, RNASE1, LRAT, MZB1, ZNF683, KRT36, GRB7, FHIP1A, RBP1, SLC52A3, CLDN1, TBX21, DUOXA1, S100A16, SLC34A2, PRKCZ, MEGF6, SLC6A15, C1orf56, SYT8, SIDT1, TSPAN8, RIPK4, FHDC1, SHROOM3, SH2D1A, LIPM, RNF128, CLCA2, ARMCX5, TREML1, SRGAP3, CXCR6, TMEM54, SPOCK2, SCNN1G, ZBTB7C, SPINK5, ASGR2, CHI3L1, SLC67A1, FAM3B, ST6GALNAC2, LIPH, TMCO4, ISG15, NKG7, NIPAL2, PHYHIP, PRKCQ, TMPRSS2, ENDOU, SLC5A1, CLXN, GJB6, TLR10, CLNK, DHRS2, TNNI2, CD3D, PLCH2, PPP1R36, RELN, HOXA9, PBX1, ANKRD35, ACE2, GAL3ST2, PROSER2, ARHGAP15, EMP2, CHST13, CLDN8, CERKL, PSCA, SLC39A2, LPAR5, JCHAIN, SDR9C7, KCNK5, BMPR1B, FUT2, TNNT2, SLA2, IL20RA, JAML, MMP15, S1PR5, CELSR2, NGEF, ATP1B3, S100A12, SOSTDC1, EVPL, GGT1, AMIGO2, PAX5, P2RX7, IFI6, RNF223, DCSTAMP, CCR6, TMEM40, ALKAL1, MMP28, KDF1, GZMH, ENTPD2, SLC7A4, PRXL2B, KCNK2, ADTRP, RHOV, PTPRCAP, CALML5, SCG5, KRT23, KIAA1671, ANKRD22, RNF208, KCTD14, MGST2, MARVELD3, PIK3C2G, GALNT6, GPRC5C, KLRD1, CBR3, GLTPD2, GJB4, TMEM229A, FAM3D, GPR39, UGT3A2, DDO, TREH, SMYD3, ASB2, TPRG1, IL22RA1, ECRG4, GPR87, SLC2A12, CYSLTR1, KRT19, TRIM29, VSIG8, PIGR, S100A14, PYY, KLF5, SLC14A1, OLFM4, LRRC75B, WNT10A, PNPLA1, IKZF3, CXCL17, MAL, AQP2, EPHX2, TACSTD2, SP6, DSC3, GPR15LG, CCL3, CRYBG2, SLAMF7, SOWAHB, APOC1, IL23A, CAPN14, NCOR2, TMEM144, CDH1, GDA, ATP13A4, CRTAM, CHL1, AANAT, SERPINB2, MID1, ARHGEF26, LCK, TRIM22, DACT2, FBLN7, GPX2, ABLIM2, GZMK, SPAM1, PKP3, ASPRV1, MAL2, ACAT1, PKP1, ATP2B3, RDH12, B2M, CTSE, RNF39, TMEM238, LURAP1L, SLC19A3, IVL, FAM174B, CD6, ETFB, FBP1, SERPINB10, ELF3, CES1, CNMD, SACK1A, AQP3, CHST4, KRT80, ANKK1, LAMB4, MAP3K19, FGFBP1, PLBD1, LTB, KCP, NCR2, WSCD2, ERBB2, ST6GALNAC1, UPK3B, ZBP1, MPZL2, ANXA9, GCNT3, CRYAB, TMPRSS11B, IFNG, SLC15A2, PLB1, FOXN1, DOK7, PLA2G4D, SNCG, AFF3, KRT13, SH3RF2, SVEP1, RIMBP2, SMPDL3B, SIGLEC10, LY6E, PLD4, ASS1, PADI3, CD5, SH2D2A, FXYD3, SACK1F, RRAD, SERPINB11, PRSS22, NOXO1, HSD17B2, CYSRT1, EPHA2, NUAK2, RASSF6, IL12RB2, CLIP4, RYR2, AHNAK2, GRHL2, SLC23A1, MACC1, DSC2, SPTLC3, KRT4, CARD14, IL12RB1, TPD52L1, CCL20, SEMA3G, ESRP2, SFN, JPH2, HSPB8, POU2AF2, ST14, DUOX2, KRT79, PAK6, SH2D4A, SLURP1, MALL, MS4A1, SPRR3, VILL, DUSP2, LRRC26, WFDC2, DLX3, SEC14L4, C6orf132, GCAT, TGM1, RIMKLA, KRT5, SERINC2, GPX5, CNFN, CD8A, CALML3, ADGRF1, MPZL3, ASPN, MYO7B, OVOL2, CLMB, BICDL2, EPS8L2, CNKSR1, KLRB1, TMEM125, BARX2, GPR183, OLR1, CCL28, FUT6, CD27, SOX2, CLEC12A, PRF1

Column: mmc5.xlsx-Epithelial_genes_overlap-Unnamed_1
Caption: group, the overlap between CTVT-5 and the regressing 7xx CTVTs was 78% (42/54 genes) (**Table S4**)  Table S4. Epithelial and Immunological Genes Overlap, Related to Figures 4 and 5
Genes (45): LIPM, MUC21, GSDMC, LYPD3, KRT13, KRT5, KRT78, KLF4, KRT4, BNC1, ELF5, CLDN1, CRABP2, PADI1, MPZL2, ZBTB7C, PKP1, TMEM204, COL17A1, ELF3, MUC4, IVL, GJB5, THSD7A, PROM2, PKP3, KRT15, DSP, CLDN7, PERP, DSC3, KRT7, KRT75, ST14, GPRC5A, EFEMP1, EVPL, SCEL, KRT80, GJB3, KRT23, PARD6G, EPN3, CLDN5, LY6D

Column: mmc5.xlsx-Epithelial_genes_overlap-Unnamed_28
Caption: group, the overlap between CTVT-5 and the regressing 7xx CTVTs was 78% (42/54 genes) (**Table S4**)  Table S4. Epithelial and Immunological Genes Overlap, Related to Figures 4 and 5
Genes (43): PADI1, KRT5, KRT23, CLDN1, PKP3, KRT78, GSDMC, DSC3, IVL, CLDN5, GJB5, DSP, THSD7A, CLDN7, MUC21, ELF5, ELF3, EVPL, SCEL, KRT13, LYPD3, CRABP2, GPRC5A, KRT75, KRT15, COL17A1, MPZL2, EFEMP1, GJB3, TMEM204, KRT80, KRT4, LY6D, PARD6G, ZBTB7C, KLF4, PKP1, ST14, LIPM, EPN3, PROM2, KRT7, BNC1

Column: mmc5.xlsx-Immunological_genes_overlap-Unnamed_1
Caption: group, the overlap between CTVT-5 and the regressing 7xx CTVTs was 78% (42/54 genes) (**Table S4**)  Table S4. Epithelial and Immunological Genes Overlap, Related to Figures 4 and 5
Genes (67): IL20RB, CES1, SH2D1A, LURAP1L, IRF7, UBASH3A, DDX60, IL12RB1, CXCL17, IFIT1, IL20RA, BTNL9, CD96, PTPRCAP, IFI44L, BST1, CXCR6, LY6E, KLRB1, CD6, NCR2, CXCL12, SLA2, BCL11B, ZBP1, S100A8, LCK, GZMK, TNFRSF17, IKZF3, IGLL1, CFH, NFKBID, CD160, VTCN1, CD27, NKG7, JCHAIN, CD3G, TRAT1, EOMES, GPR183, DHX58, HSH2D, CRTAM, TXK, SLAMF7, CCL18, NUGGC, TIGIT, TREML1, LY9, CLCF1, OAS1, C7, CD5, PELI2, ISG15, KLRK1, GIMAP1, CX3CL1, FCRL2, CTSW, IL1R2, NLRC3, FASLG, AKNA
